Paper: PMC10859621
Source: Rummagene, which extracts columns of genes from supplementary tables. Genes are given as human symbols even where the study used another organism, and not in the table's order.

Column: CAS-115-529.nxml-TABLE_2-Gene_1
Genes (6): FGFR3, HRAS, FGF6, TERT, CDH23, TP53

Column: CAS-115-529.nxml-TABLE_2-Gene_2
Genes (5): ARID1A, BAP1, TERT, PIK3CA, FGFR3

Column: CAS-115-529-s005.docx-0-gene; CAS-115-529-s009.docx-0-gene
Genes (9): CDH23, FGF6, TERT, TP53, HRAS, PIK3CA, ARID1A, FGFR3, BAP1
